Source: Rummagene, which extracts columns of genes from supplementary tables. Genes are given as human symbols even where the study used another organism, and not in the table's order.

Genes (53): IL20RA COBLL1 KLHL42 SEC61A2 RASGRP1 CDKAL1 GLP1R USP48 GRSF1 ZNF346 GRM8 C2CD4A SLC16A13 PLCB2 DGKD NKX6-1 ZMIZ1 MYOF IDE HNF4A TSPAN15 KCNJ2 NFATC2 GPAT4 C3orf49 FBXW7 EML2 GOPC GCC1 GRB14 TH EXOC6 GP2 HNF1B ETV1 RCCD1 LRMDA ARAP1 NOTCH1 RNF212 TLE1 GLIS3 IGF2BP2 E2F3 KCNQ1 CTBP1 UBE2E2 TCF7L2 GPSM1 AEBP1 DGKB SPRY2 AUTS2
Column: 198_2023_6807_MOESM1_ESM.xlsx-Table_S2-Unnamed_4
Caption: associated with T2DM were remained after clumping method. And as shown in Supplementary table **S1**  Supplementary file1 (XLSX 21 KB)

Paper: PMC10511588
